Source: Rummagene, which extracts columns of genes from supplementary tables. Genes are given as human symbols even where the study used another organism, and not in the table's order.

Genes (11): ATP5PF, F7, MAMLD1, F10, F3, F9, F11, F5, F8, F12, F2
Column: fendo-16-1617552.nxml-Table_2-Family

Paper: PMC12411163
